Paper: PMC12121138
Gene lists read by software from the paper's tables and supplementary files (Rummagene). Names were converted to human gene symbols, whatever the organism studied; row order is not kept.

Column: 12916_2025_4139_MOESM2_ESM.xlsx-S4-Unnamed_11
Genes (172): SLC25A37, TNNI3K, ROBO2, PRAG1, NTRK2, REEP3, NFIX, SSR2, PCDH7, ELOVL3, ANKS1B, MAP2K5, ABCG4, SALL4, ANAPC4, NFU1, EML2, SMARCC1, ADCY9, NTM, PJA2, RERE, FBXO21, CPEB4, ST3GAL2, LGR4, PTP4A1, GAB2, RFLNA, GNGT1, TRIM8, FHIT, NOX4, DSCAM, SENP2, MAU2, BCL7A, MCC, RTN4RL1, MACF1, UBN1, ERI1, PACSIN1, RELN, MYO18A, SEMA6D, ABCG2, PPARG, NCKAP5, MARK3, TUT7, MICALL1, CMIP, RFT1, GRP, SLC22A12, SSH2, ARAP1, DAGLB, SLC41A1, EVI5, ETV5, POMC, YWHAZ, PSMA5, NEGR1, NTNG1, APC, CRTAC1, CPS1, MAGI2, TSNARE1, CPNE4, RTN4, LCORL, HIVEP1, BBX, LRMDA, SUPT3H, DUSP6, CALCR, SLC39A8, ASCC3, MSRA, SLC17A4, ARHGAP1, FAT3, GLP2R, TRIP12, FTO, LRP5, MLLT10, TAOK2, NUDT3, STOML1, FAM114A2, NRXN3, PPP1CB, L3MBTL3, BPTF, AXIN1, DNAJC11, MACROD2, SLC10A7, ITIH1, CENPO, TTLL11, CSMD1, ADH1B, LRP1B, NEK6, MYH15, TEX10, DNAH10, CNNM2, FLT3, CCK, XKR6, NALF1, RAB27B, POC5, LRRC1, IQGAP3, CFAP74, MGA, RASA2, BID, NCAM1, MST1R, FGFR4, LRIG1, BCL2, MRAS, E2F3, USP3, IFT56, NT5C2, CFL1, TCF7L2, PDS5B, TRPS1, KCNH2, ERC2, SEC16B, REC114, MAST2, MPPED2, MCM6, SGCZ, HMGA1, RAB21, GGT7, UBASH3B, CADM2, ADGRL2, BANK1, EXT1, TRIM66, IGLON5, PRMT7, STX1B, TNRC6C, LRFN2, NBEAL1, ZCCHC7, GCKR, TRPM3, SLIT2, ULK4, BRSK2, CCDC62, DYNC2H1

Column: 12916_2025_4139_MOESM2_ESM.xlsx-S7-Unnamed_7
Genes (155): TAL1, RRN3, ZNF362, ITIH4, MAPKAPK3, BRWD1, ZNF502, ZBTB35, POGZ, MEF2D, ILRUN, AP3M1, ATP5MF, L3MBTL3, PIAS1, CENPV, ARL3, MTMR9, ACOT1, DARS2, C1orf54, NPC1, PDS5B, PGPEP1, HPS6, TUSC3, KAT8, PARD3, DPYSL4, COA8, XPO5, TMEM256, ANAPC7, UTP4, CARF, ZCCHC7, HBEGF, NCOA7, MST1R, HYAL1, BID, SP4, PM20D1, RCAN2, ABHD17C, RAB24, UBXN6, ZNF507, SLC7A6, FUBP1, GATD3, BLTP3A, HMGCR, MAP3K3, UBE2E3, ATP6V1E2, SLC35E2B, UBAP2, LRRC66, STIMATE, RPS10, ZBTB7B, SNRNP35, TEX10, LDHAL6B, RPP25, CCDC57, RARS2, FABP2, DMC1, IK, SLC38A11, TMEM161A, CNOT9, TMEM126B, YWHAZ, SLC25A37, TRAF3, CBX4, PIGP, TMEM60, DNAJC16, SERPINC1, PLEKHA5, LPAR2, RAC1, SLC22A4, IGDCC4, RBM6, CELSR2, RAMAC, TMEM52, SNRPC, YWHAB, SGF29, ATRIP, PPP1R3A, ACTR8, KLHL27, CEP120, UBL7, CCNE1, CBX1, SETD1A, NPTX1, YARS1, UBE2W, KIF24, NUP160, MYL1, KCTD13, DDX51, PRMT6, CENPE, GP1BA, MFHAS1, NRN1, VDAC2, ATG13, EXOSC6, GAB2, KCNC1, C19orf73, PABPC4, ASB16, ISG20L2, RETREG3, ESYT3, LMOD1, FRS3, LYSMD2, PMS2, GPN1, JAZF1, OLA1, CALCR, FEZ2, LAMC3, GFPT1, BAG5, ABCB9, MFAP2, CYP2D6, GBE1, DNASE2, VPS11, CDH13, FGFR1, CHMP3, EDEM3, SUGP1, KRT32, MTIF3, MED23, HSD17B12

Column: 12916_2025_4139_MOESM2_ESM.xlsx-S8-Unnamed_7
Genes (123): TESC, SNX32, CILP2, RAB24, DIPK1A, TBX15, DENND1B, PGAM1, LIMD1, MAU2, MLIP, SERPINC1, FRS3, ZNF502, KAT8, TMEM109, MCM6, C1QTNF4, LMOD1, NEGR1, NCR3LG1, EFR3B, FEZ2, KDM7A, KNOP1, ITIH4, MEAF6, BCL2L13, VRK2, TRAF3, RTN1, ACOT2, ZBTB7B, PABPC4, CENPV, PJA2, JAZF1, CATSPERZ, NPIPB9, RGS12, TMOD2, MRPL10, GPN3, CHMP3, PACRG, HSD17B12, RFTN2, NT5DC2, GUF1, GRIK5, ACTR8, SLC35E2B, CENPO, UBN1, UNC13D, COBLL1, VIRMA, MAP6D1, FDFT1, FUBP1, ARG1, NSMF, EXOSC6, HINT1, BLTP3A, DENND1A, PTBP2, CMIP, MGRN1, FBXL18, EDEM3, RAC1, ATRIP, RBM6, ITGAD, ANKS6, ABCB9, DCAF4, PCSK1, TUT7, ANTXR2, SKOR1, MAP3K3, CPSF4, NAA38, VCL, RMC1, SEMA3F, CCDC92, HMBS, FKBP10, RRN3, SNRPC, LPAR2, L3MBTL3, XRCC3, GMPPB, MFSD2B, DCUN1D4, ZC3H14, PRMT6, PM20D1, YWHAZ, HOXB3, PPCDC, DNAJC16, MMP23B, UTP4, MARK3, NFATC3, GFPT1, AFF3, UBXN6, USP38, TMEM60, MDK, EXOG, LURAP1, SENP2, NLGN1, FIBP, NUDCD3, VDAC2

Column: 12916_2025_4139_MOESM2_ESM.xlsx-S9-Unnamed_7
Genes (153): IQCH, FRS3, ADAMTS6, HOXB5, ZNF12, PIGL, PM20D1, RPN1, VIRMA, ZNF501, SEMA4D, RAMAC, RTN1, USP3, SP7, IGHMBP2, EFEMP2, ILRUN, KCTD13, RPS10, MCM6, BECN1, ADCY3, RAB24, ARL3, SLC38A11, ASB16, PLA2G15, MAP3K3, POU6F1, BMP8A, UTP4, PRRC2C, ATRIP, XRN2, ATP5MF, CYBRD1, HINT1, KPNA6, BCS1L, DCAF4, TUSC3, PPFIA3, PJA2, UBXN6, RMC1, EXOG, SOX7, NAP1L5, MARK3, ARL14EP, CHFR, CADM2, FBXL18, SENP2, ARMH3, CARF, ATP13A1, JAZF1, NSFL1C, SLC35G5, HMBS, L3MBTL3, PSRC1, DNAJC16, CILP2, ITIH4, UBN1, CCDC57, ADSL, CACNB3, TP53I3, BRK1, PCSK1, EVI5, MFAP2, GTF2IRD2B, DENND1A, CSTPP1, NTAN1, DENND1B, STK24, ZNF362, STIMATE, DARS2, SP6, KDM3A, N4BP2L2, OGFOD1, CATSPERZ, R3HCC1L, SNX32, FGFR1, NUDCD3, UNC13B, SERPINC1, BLTP3A, DNALI1, CMIP, DNAH10, EFCAB5, POC5, DYNC1I2, RMDN1, AFF3, POLM, GFPT1, EDEM3, LPAR2, PABPC4, KCTD15, ZNF843, TP53INP2, SLC35E2B, TMEM60, RASSF1, PIAS2, ZBTB7B, TEPSIN, VPS35L, PACRG, PCDHGA2, FAM219B, CAMKK2, SAE1, SEMA3F, EXOSC6, RBM6, ATP6V1E2, GTF3A, DESI1, UBTD1, YWHAZ, REV1, METTL15, XRCC3, NTHL1, FBXO10, YWHAB, ACP2, FAM13A, NEURL2, FUBP1, PRMT6, SLC16A8, DDX55, TBX15, GMPPB, ZNF436, KYNU, LYSMD1, C1orf54, SH2B1
